Source: Rummagene, which extracts columns of genes from supplementary tables. Genes are given as human symbols even where the study used another organism, and not in the table's order.

Genes (330): AAK1 ABL1 ABL2 ACTR2 ACVR1 ACVR1B ACVR1C AKT1 AKT2 AKT3 ALDH7A1 ALK ARAF ATM ATR AURKB AURKC AXL BCR BLK BMP2K BMPR1A BMPR1B BMPR2 BMX BRAF BRD2 BRD3 BRD4 BRDT BRSK1 BRSK2 BTK BUB1 BUB1B CAMK1 CAMK2B CAMKK2 CASK CDC7 CDK10 CDK11A CDK2 CDK20 CDK3 CDK4 CDK5 CDK6 CDK7 CDK8 CDK9 CDKL5 CHEK1 CHEK2 CILK1 CLK1 CLK2 CLK3 CLK4 CSF1R CSK DAPK1 DAPK2 DAPK3 DCLK1 DDR1 DDR2 DMPK DYRK1A DYRK1B DYRK2 DYRK3 EGFR EIF2AK1 EIF2AK2 EIF2AK3 EIF2AK4 EPHA4 ERN1 ESR1 ESRRA ESRRG FER FES FGFR1 FGFR2 FGFR3 FGFR4 FGR FLT1 FLT3 FLT4 FRK FYN GAK GCK GRK1 GRK5 GSK3A GSK3B GUCY2C HCK HIPK1 HIPK2 HIPK3 HNF4A HSPB8 HUNK IGF1R ILK INSR INSRR IRAK1 IRAK2 IRAK3 IRAK4 ITK JAK1 JAK2 JAK3 JUN KDR KSR1 KSR2 LATS1 LATS2 LCK LIMK1 LIMK2 LRRK1 LRRK2 LTK LYN MAK MAP2K1 MAP2K2 MAP2K3 MAP2K4 MAP2K5 MAP2K6 MAP2K7 MAP3K1 MAP3K10 MAP3K11 MAP3K13 MAP3K2 MAP3K20 MAP3K3 MAP3K4 MAP3K5 MAP3K7 MAP3K8 MAP3K9 MAP4K1 MAP4K4 MAPK10 MAPK8 MAPK9 MAPKAPK2 MAPKAPK3 MARK1 MARK2 MARK3 MARK4 MAST1 MAST2 MATK MELK MERTK MINK1 MKNK1 MKNK2 MOK MOS MST1 MST1R MTOR MUSK MYLK MYLK2 MYO3A MYT1 NEK1 NEK2 NEK3 NEK6 NEK7 NEK8 NEK9 NIM1K NLK NPR1 NR0B1 NR0B2 NR1D1 NR1D2 NR1H2 NR1H3 NR1H4 NR1I2 NR1I3 NR2C1 NR2C2 NR2E1 NR2E3 NR2F1 NR2F2 NR2F6 NR3C1 NR3C2 NR4A1 NR4A2 NR4A3 NR5A1 NR5A2 NR6A1 NRK NTRK1 NTRK2 NTRK3 OSR1 PAK1 PAK2 PAK3 PAK4 PAK5 PAK6 PASK PBK PDGFRB PDK1 PDK2 PHKA2 PIK3R4 PIM1 PIM2 PIM3 PINK1 PKD1 PKD2 PKN1 PKN2 PKN3 PLK1 PLK2 PLK3 PLK4 PPARA PPARD PPARG PRKD1 PRKDC PRKG1 PRKX PRRT2 PTK2 PTK2B PTK6 PTK7 RAF1 RET RIPK1 RIPK2 RIPK3 ROCK1 ROCK2 ROR1 ROR2 RORA RPS6KA1 RPS6KA2 RPS6KA3 RPS6KA4 RPS6KA5 RPS6KA6 RXRA RYK SBK1 SCYL1 SGK1 SGK2 SGK3 SLK SMG1 SNRK SPEG SRC SRM SRPK1 SRPK2 STK10 STK11 STK17B STK24 STK26 STK3 STK33 STK38L SYK TAF1 TAOK2 TBK1 TEC TEK TESK1 THRA TIE1 TLK1 TNIK TNK1 TNK2 TRIM24 TRRAP TSSK2 TTBK2 TTK TTN TXK TYK2 TYRO3 UHMK1 ULK1 ULK2 ULK3 VDR VRK1 VRK2 WHR1 ZAP70 ZHX2
Column: ncomms8101-s2.xlsx-4_Met-Prot_Assoc-protein_name
Caption: Supplementary Data 1Results of a number of computational analyses conducted in the manuscript, as well as experimental data. First worksheet of the file is a table of contents

Genes (290): AAK1 ABL1 ABL2 ACTR2 ACVR1 ACVR1B ACVR1C AKT1 AKT2 AKT3 ALDH7A1 ALK ARAF ATM ATR AURKC AXL BCR BLK BMP2K BMPR1A BMPR1B BMPR2 BMX BRAF BRD2 BRD4 BRSK1 BRSK2 BTK BUB1 BUB1B CAMK1 CAMK2B CAMKK2 CASK CDC7 CDK11A CDK2 CDK3 CDK4 CDK5 CDK6 CDK7 CDK8 CDK9 CHEK1 CHEK2 CILK1 CLK1 CLK3 CSF1R CSK DAPK1 DAPK2 DCLK1 DDR1 DDR2 DMPK DYRK1A DYRK1B DYRK2 DYRK3 EGFR EIF2AK1 EIF2AK2 EIF2AK3 EIF2AK4 EPHA4 ERN1 ESR1 ESRRA FER FES FGFR1 FGFR2 FGFR3 FGFR4 FGR FLT1 FLT3 FLT4 FRK FYN GAK GCK GRK1 GRK5 GSK3B GUCY2C HCK HIPK2 HNF4A HSPB8 HUNK IGF1R ILK INSR INSRR IRAK1 IRAK2 IRAK3 IRAK4 ITK JAK1 JAK2 JAK3 JUN KDR KSR1 KSR2 LATS1 LATS2 LCK LIMK1 LIMK2 LRRK2 LTK LYN MAK MAP2K1 MAP2K2 MAP2K3 MAP2K4 MAP2K5 MAP2K6 MAP2K7 MAP3K1 MAP3K10 MAP3K11 MAP3K13 MAP3K2 MAP3K20 MAP3K3 MAP3K4 MAP3K5 MAP3K7 MAP3K8 MAP4K1 MAP4K4 MAPK10 MAPK8 MAPK9 MAPKAPK2 MARK1 MARK2 MARK3 MARK4 MAST2 MATK MELK MERTK MINK1 MKNK1 MKNK2 MOK MOS MST1 MST1R MTOR MUSK MYLK MYT1 NEK1 NEK2 NEK6 NEK7 NEK8 NEK9 NLK NPR1 NR0B1 NR0B2 NR1D1 NR1D2 NR1H2 NR1H3 NR1H4 NR1I2 NR1I3 NR2C1 NR2C2 NR2E1 NR2E3 NR2F1 NR2F2 NR2F6 NR3C1 NR3C2 NR4A1 NR4A2 NR4A3 NR5A1 NR5A2 NR6A1 NRK NTRK1 NTRK2 NTRK3 OSR1 PAK1 PAK2 PAK3 PAK4 PAK5 PAK6 PASK PBK PDGFRB PDK1 PHKA2 PIK3R4 PIM1 PIM2 PINK1 PKD1 PKD2 PKN1 PKN2 PLK1 PLK2 PLK3 PLK4 PPARA PPARD PPARG PRKD1 PRKG1 PRKX PRRT2 PTK2 PTK2B PTK6 PTK7 RAF1 RET RIPK1 RIPK2 ROCK1 ROCK2 ROR1 ROR2 RPS6KA1 RPS6KA2 RPS6KA3 RPS6KA4 RPS6KA5 RPS6KA6 RXRA RYK SBK1 SGK1 SGK2 SGK3 SLK SMG1 SNRK SPEG SRC SRM SRPK1 STK10 STK11 STK17B STK24 STK3 STK38L SYK TAF1 TAOK2 TBK1 TEC TEK THRA TIE1 TLK1 TNK2 TRIM24 TTK TTN TXK TYK2 TYRO3 UHMK1 ULK1 ULK2 VDR WHR1 ZAP70 ZHX2
Column: ncomms8101-s2.xlsx-5_Drug-Prot_Assoc-protein_name
Caption: Supplementary Data 1Results of a number of computational analyses conducted in the manuscript, as well as experimental data. First worksheet of the file is a table of contents

Genes (5): COMT COQ2 MC4R NOS1AP ZNF202
Column: ncomms8101.nxml--3PD_gene
Caption: one overlapping DISLoDGED pathway for this side effect had been identified through our analysis (**Table 2**)  Existing studies of pharmacodynamic-altering side effect susceptibility genes and overlapping DISLoDGED pathways*MC4RZNF2025-HT receptorsD3 receptorsCOQ2NOS1APGPD1L, ZFHX3COMTGlutathione S-transferases

Paper: PMC4468904
